Paper: PMC8355059
Gene lists read by software from the paper's tables and supplementary files (Rummagene). Names were converted to human gene symbols, whatever the organism studied; row order is not kept.

Column: v1.xml-Table_1-Gene
Genes (12): ACTB, GCLC, GSR, GSTP1, HMOX1, NFE2L2, NQO1, PPIA, RER1, RPL27, RPL41, RPL7L1
